Paper: PMC7237663 (part 1 of 6)
Gene lists read by software from the paper's tables and supplementary files (Rummagene). Names were converted to human gene symbols, whatever the organism studied; row order is not kept.

Column: 41467_2020_16239_MOESM7_ESM.xlsx-03_FigS1c-gene
Genes (1040): HSPA5, SMIM31, CDCA4, PCLAF, LPIN1, C2orf81, STK33, CH25H, OXTR, PSENEN, SECISBP2L, ARHGAP11A, ULK4, CFAP69, ERBB4, IK, AK8, KLHL6, UCP2, CCDC17, TMC4, SLAIN2, ATP6V1A, RSPH14, CENPK, CCDC190, S100P, SYP, LRRC56, ASPM, GOLM1, USP51, IL6, GNG4, TUBB2B, RGS2, CIB1, SPATA17, MAGED2, NME7, UBE2S, DYDC1, EFEMP1, IQGAP2, CLSPN, HSD11B2, CENPU, DRC2, WDR54, ID2, IFT46, PRC1, ELAPOR1, ODAD3, SPAG1, SSBP4, IGFBP7, RNF152, CFDP1, VCF2, SAC3D1, GET1, MCM7, TRIP13, CPE, NMU, SPATA33, KRT7, CHPT1, CC2D2A, IQCE, KRT13, TSGA10, DNAAF11, MRLN, DRC12, LRP11, CNKSR3, C7orf57, UBXN11, CFAP144, FAM13A, C20orf96, FCGBP, FOLR1, DYDC2, EFHC1, IFT22, ARFGEF3, CDK1, DNAH9, S100A6, FXYD6, CDKN2C, IFT56, FXYD1, C2CD4B, AGT, FANK1, MEX3A, RDH10, INHBA, FBXW9, SPRR3, DZIP3, SEC11C, DNAJB13, CA8, HLA-A, SDF2L1, HSP90AA1, LYZ, B3GNT7, DPYSL3, CAPS, CFAP206, CMYA5, PHIP, COX17, DNAH12, TSPAN1, CD38, C21orf58, CAMK2N1, DNAI4, SMC2, DNAAF1, FRMPD2, CAPS2, ECRG4, TSPAN6, SQLE, HIPK1, RIPOR2, SLC13A3, SLITRK6, RSPH9, CAPSL, DNMT1, LMNB1, DNPH1, TUBB, FTL, MGP, AKNA, SLC31A1, CNIH2, CDCA5, RAD51AP1, CFAP276, CTSS, SOX4, INTU, LFNG, RAB36, WDR19, ZC2HC1A, JAG2, CFAP263, CCDC187, AKAP9, MUC16, CLHC1, ZG16B, TMC5, MLF1, CP, IL23A, PRKAR1A, IFT80, FLNB, USP43, TMEM61, C10orf67, DNAAF3, CFAP73, GTSE1, MAP1B, GCLM, PIH1D2, ALDH3B1, AK1, TTLL10, CFAP100, HOATZ, S100A4, SAXO6, SDR16C5, SEMA3C, HOMER3, CFAP53, KIF27, NREP, FEN1, KRT14, MAOB, ENKUR, SNTN, CAVIN2, LCN2, ECT2L, ROPN1L, CIMAP1B, SGCE, CCDC146, PCNA, MDH1B, FOS, DYNLT4, ODF2L, KIF19, TNFAIP3, HSBP1, LRRC49, DNAJC9, STOML3, ZNF106, MYCBPAP, CES1, GCC2, SYNGAP1, FHAD1, PCLO, MARCKSL1, AKAP6, DNAJA1, FUT3, SCPEP1, KIAA2012, GDF15, TSPAN19, TMEM231, ATP12A, CFAP126, ST6GALNAC1, FGFR1, FAM81B, CDCA8, CYP2F1, UBXN10, LRRC26, PEG10, RET, SYTL3, NWD1, FAM3D, ZNF273, ATXN2, SDC2, LRRC73, MSMB, CXCL6, CRMP1, RRM1, CACNA1A, FGF14, AK9, CFAP46, OSBPL6, NDRG2, DBI, IQCK, CFAP58, TSPAN8, CENPE, CYP4B1, B3GNT5, ACYP1, H2AZ1, IRX3, VIM, DEPP1, SLC27A2, TTLL9, FZD9, CCNB1, PIK3IP1, TMEM176B, UBE3D, PRR4, LZTFL1, CPLANE1, CEP290, HES6, SCD, CNTRL, AK7, RPGR, PRR7, HLA-B, DGKH, MELK, TMEM190, DENND6B, POU2AF1, MYO15A, KNL1, H4C3, KCNRG, NHLRC4, ADGRE5, TNFRSF19, ATP5IF1, WFDC2, DZANK1, DPY30, CENPN, LIAT1, TMEM106C, IDH2, ORAI2, BCO2, SPAG16, TPH1, EFCAB10, DMKN, NUDC, ALDH1L1, IFT43, KIF9, CENPF, MXD3, CST3, PPP1R1B, EFR3B, TMEM254, LMO4, ST14, PLAAT2, IPO11, SAT1, OMG, C11orf97, HSPH1, FAM133B, GRIN3B, DNAL1, CDHR3, SGO1, CFAP157, DCDC2B, TUBA1A, NR2F1, CEP83, RFC4, MRNIP, FAM3B, ZMYND12, SPATA18, ARMH1, LRRC74B, DUSP1, CEP15, PTTG1, A1BG, SAMD15, TTLL7, ANKDD1B, GLYATL2, CERKL, MNS1, CDKN3, CIMIP2B, CFAP161, SH3BGRL3, DTHD1, ARHGAP39, IFT57, CCDC40, IFT25, RSPH1, KIFC1, CD59, KRT15, PHLDA2, CCDC78, CADM2, NAT14, CCNA2, THEMIS2, CFAP95, CIRSR, CBY1, HMOX1, H1-1, TAGLN3, CFAP54, CFAP251, CCDC170, C3, LRRC46, HSP90B1, TMEM107, FBXO36, CALM2, DIAPH2, PPIL6, CFAP57, CKAP2, GGH, CYP4X1, PRR11, POSTN, KCNE1, DNAJA4, NEK10, PLK2, SANBR, DYNLT2B, NCOA7, DEK, RSPH3, GFRA3, BCL2, ABHD12B, CACNA2D1, CCNO, CENPH, ANKRD37, NR2F2, DYNC2LI1, NUF2, FUZ, MUCL1, GSTA2, SMPD2, ZDHHC12, SIVA1, ATG9B, CEL, RASSF6, WDR90, IFT88, PCSK1N, CFAP221, CYP26A1, NRCAM, PTPRN2, KIF2C, CFAP96, C12orf75, HELLS, SEZ6L2, MGLL, CARS1, SFXN3, TAX1BP1, UCHL1, HLA-C, TUBA1C, IFT122, DMRT2, CADM1, TIMP1, HSPBP1, ECT2, SPON2, CDT1, DLGAP5, STOX1, FUT6, BCAM, RUVBL1, FOCAD, FOXM1, BBOF1, MND1, PIP, CCDC74B, PHLDA1, SPACA9, CYP2A6, RBM24, DNAH3, ABCC6, NIBAN1, B9D1, ESPL1, DUSP23, LRRC34, TF, FABP6, CSPP1, MDK, DNAJC10, GALNT6, RPA3, DMBT1, CST6, SCNN1B, CCL28, HAGHL, ATP6V1C2, SCGB3A1, SMC4, CFAP298, WDR73, RFX3, ALDH1A3, LENG8, DYNLRB2, FAM43A, HMGB3, POLR2I, WDR93, IER2, TCF19, IQUB, CFB, SMYD2, SLC26A9, DTNA, AURKB, CTNNB1, TMPO, ZNF688, KLK11, HIPK2, EPPIN, MSH3, GABRB2, STMND1, PKIB, CFAP52, STMN1, AKR1C2, CABCOCO1, ANXA1, SAXO2, ACAP1, MAD2L1, MCM3, CRYM, ARL3, PTPRT, NLRP1, IFT27, FILIP1, CFAP74, CFAP43, MIA, IFT172, RABL2A, TEKT2, ZDHHC1, MINDY4, GSTA3, KRT4, DYNC2H1, CDC20, DRC4, KNDC1, PZP, KLHDC9, CIMIP1, LGALS3BP, C6orf118, KNSTRN, METRN, CCDC30, CRIP1, PSCA, SLC6A14, CFAP45, LMLN, PLEKHG7, EFHC2, LRRIQ1, DEUP1, SLFN13, FSD1L, NUCB2, DNAH7, CFAP184, PBK, RBKS, IGFBP5, CCDC181, AKR1B1, ZMYND10, GCNT3, ZC2HC1C, SAA2, SERPINI1, BPIFB1, MANF, PLXNB2, COL17A1, CALD1, UFC1, CCN1, LRRC71, SAA1, COXFA4L3, ZNF440, ANP32E, C16orf89, BEST4, METTL27, DPCD, ALOX15, RP1, H2AZ2, CFAP210, ANKRD42, RARRES2, CD14, LTF, ENDOG, WDR49, ECM1, MORN3, TIMP4, SAMHD1, IGFBP6, DTYMK, CFAP47, TYMS, EFHB, MEIG1, CENPA, BEX2, TIPE1, NPDC1, SPOCK3, CLGN, ZWINT, SCG3, FLACC1, BPIFA2, DUSP18, FST, MCM4, HMGB1, DNAI3, CCDC191, SLC7A2, GRM7, SPAG17, DZIP1L, IL33, BCAS3, EFCAB12, CEP55, BASP1, PGM2L1, TMSB4X, CFAP77, ENTPD8, TTC21A, BRCA2, SPOCK1, MBOAT2, MKI67, CFAP119, FAM131C, SMPD3, STATH, CFTR, KIF21A, TMEM232, TSTD1, OSCP1, ASF1B, NDC80, ANKRD45, ATP6V0A4, GSN, RIBC2, C6orf52, TUBA4B, RFX2, TACC3, FHL2, CLU, SLC44A4, CEP41, DNAH11, MUC1, DNAH10, LGALS7B, DNER, HMGN2, DNALI1, RABL2B, ERICH2, CEACAM5, TCN1, VMO1, HACD4, TMEM67, TTC16, DLEC1, PCDHB2, DPP10, BARD1, DRC11, RUVBL2, IFT38, MS4A8, FAM229B, SCGB1A1, PITPNM1, TRIM56, C16orf46, HS3ST1, SPINK5, CCDC74A, CDCA3, MAP6, MSLN, DYNLT1, S100A10, FNDC11, VSTM2L, LRWD1, JPT2, CFLAR, H1-3, HMMR, RBP1, IFT140, NEURL1, USP10, PRDX5, MYH7B, CTXN1, TPX2, TUBB4B, SMIM22, TFPI, H1-2, SYNE1, SPATA6, NPHP1, MYCBP, CEACAM6, KIF11, SPEF2, CKS1B, DHRS7, SLC22A4, ZFP36L2, DRC3, ANXA6, MB, TRMT9B, CLDN10, QPCT, RRAD, HLA-G, TOP2A, NCAPD2, GINS2, ARMC2, GADD45G, POU2F3, SLC43A2, KRT6B, PPP1R36, CIMAP3, NCAPG, BTG1, NELL2, SPC24, DNAAF6, MAPK15, G0S2, TFF3, IFTAP, ENKD1, DNAAF4, FAM111B, PI3, PPP1R14C, AGR3, MUC20, SAXO4, GPX3, NEK11, BPIFA1, F3, RGS16, PCNX4, PROM1, TMEM176A, SERPINB1, LKAAEAR1, BIK, HYDIN, SPEF1, RANBP1, HJURP, KRT5, CYSTM1, MAP1A, DENND2B, WRAP53, NEK1, RSPH4A, CLXN, DYNLL1, ERICH3, DNAI7, USH1C, TCTN1, ANPEP, SLPI, CDS1, CFAP90, KIT, ANKRD26, SPDEF, MUC2, FOXJ1, CCNB2, NMUR2, ANKMY1, TMT1A, NEK5, GON7, PKMYT1, PHF19, ANLN, FAM47E, EZR, EPS8L1, UBE2C, GIPR, CRACDL, UNC119B, AGBL2, BEX3, LEKR1, OTULINL, S100A2, CHGB, CKB, TUBA1B, KIF6, CDHR4, MOK, DNAJC12, MUC5AC, ANKUB1, CFAP70, ARL6IP1, CREB3L1, NUDT1, CROCC, GSTA1, HMGB2, CFAP44, ZACN, C11orf16, B3GNT6, CCDC33, ETS2, DNAH1, SPC25, TSC22D1, SERPINB11, LDLRAD1, DAPL1, TSC22D3, TPM2, DCDC1, ATAD2, CCDC81, DAPP1, RUNX1T1, SKA2, CXCR4, ST6GAL1, MMP10, SPAG8, TMEM45B, TCTN2, CRELD2, FAM24B, MIPEP, CALR, VSIG2, ACKR4, AZGP1, TROAP, FAM81A, BAALC, MMP7, ITGB3BP, CTSC, FBXO15, CENPX, TSNAXIP1, LYPD2, CBX6, DUT, ORC6, RPGRIP1L, UNC93B1, ATP1B1, DNAAF8, NQO1, MT1X, DRC10, MARCKS, APLP1, DYNC2I2, CFAP300, PAQR4, TEX9, SLC12A2, RNASE1, ENPP5, RAB3B, DRC8, ELK3, CENPW, DRC9, CEBPB, NAT1, SCNN1G, RRM2, ANKRD18A, ST3GAL4, BBS4, SMOC2, RARRES1, FAM227A, SPARCL1, RIBC1, IGFBP2, DNAH2, HMGN3, PLK1, KIF20B, THBS1, ATF7IP2, IFI6, MUC15, DHFR, TMEM171, B9D2, CKAP2L, DNAH6, TEKT4, ID3, CDC42EP5, TOB1, NICOL1, LCA5L, CLMN, SPAG6, ACTA2, TPM1, SMKR1, GLB1L, MAK, SPA17, ST3GAL6, ATAD5, H2AX, SAA4, ODAD1, MAPK8IP1, ADAM28, ALPL, TPPP3, MUC12, PROS1, ODAD4, AGR2, SPMIP6, TCIM, TJP3, MAP2, KIF23, CEP162, IFT81, BIRC5, FBLN7, USP2, HSPA8, CCDC180, PPOX, CFAP91, TCEAL9, AURKA, HNRNPAB, PIERCE1, CD164L2, TK1, STX2, PLAC8, UHRF1, KIF4A, MYL9, MORN1, HOXB2, LRTOMT, SRI, CD55, PPP1R42, CCDC13, TXN, ESCO2, GALR2, IGSF8, VWA3B, CYB5D1, UBE2T, PRR29, RAB30, CEP126, CKS2, CETN2, CCDC157, DEPDC1, LRRC23, MORN2, NME5, AFDN, PLCG2, C2CD4A, MUC5B, TFCP2L1, ANXA3, MPDZ, NUSAP1, SYT7, PCM1, DRC5, CCP110, DYNC2I1, DNAH5, COL21A1, BRD3OS, CES4A, IFT54, GMNN

Column: 41467_2020_16239_MOESM7_ESM.xlsx-04_FigS1c-Gene
Genes (197): CCDC17, H2AZ2, VIM, MMP1, ZNF750, CFB, CSTA, FLNA, MYL9, TCN1, SPARCL1, SERPINB3, ROPN1L, COL17A1, DUSP23, BCAM, HTRA1, FAM3D, NUSAP1, NDRG2, CAVIN2, VMO1, PIERCE1, CDC42EP5, ESPL1, CD55, KIFC1, CFAP210, CLNK, CDT1, TXN, ST3GAL4, CDHR3, CP, TSC22D3, F3, CHP2, CKS1B, TYMS, S100A4, RHOV, CIMIP1, C3, TSC22D1, IGFBP3, ETS2, DEFB1, NREP, LY6D, CEACAM6, PDE1C, ZFP36L2, ANXA3, BPIFA2, TCIM, FTL, LMO4, DNAJC12, GJB2, TOP2A, CKS2, CALML3, CAMK2N1, RARRES2, KRT13, MMP7, FOS, CHPT1, PHLDA2, CHGB, KRT5, CLDN4, CLCA4, SAA1, EFEMP1, SLC26A9, TMEM171, LGALS7B, NPC2, FCGBP, SERPINB1, SCGB1A1, CTNNB1, HES1, BIRC5, GNG4, FHL2, DRC3, CFAP276, CEL, RDH10, AKR1C2, TK1, DNAH12, FOXI1, IGF1, NIBAN1, SPINK5, NFIB, ZWINT, ZDHHC12, CFAP144, CLCNKB, LYPD3, MSLN, APLP1, POU2F3, CEBPB, KRT16, SLC31A1, TPH1, IL33, EPS8L1, LTF, CCDC78, CEACAM5, FOXJ1, KIT, ENO1, SYT7, PTTG1, CCNB2, DNAH5, NCOA7, DGKI, BSND, SH3BGRL3, TMEM176B, SCG3, ZG16B, SERPINE2, ITGA3, S100A10, LRRIQ1, TMEM176A, PYGB, UBE2C, FZD9, ATP6V0D2, CADM2, SPMIP6, CXCL6, AGR3, PLAT, PCLAF, KRT14, FST, ASCL3, IL23A, SAA2, CAVIN1, CCN1, MMP10, IGFBP6, UPK1B, TSPAN8, EMP3, NUDT1, MUC5B, LYZ, TMPRSS11E, ENTPD8, MT1X, CCNO, CDK1, DNAAF1, CH25H, G0S2, TOB1, CAV1, VSIG2, TPPP3, CYP4X1, GPX3, HMGB2, PBK, ZMYND10, STAP1, KRT6A, S100A2, ID3, CIMAP3, FAM133B, DST, SCPEP1, ANXA6, TXNDC17, MUC16, RARRES1, MAOB, FSCN1, FOXC1, KRT15, CACNA1A, TPM2, ZACN, CYP2F1

Column: 41467_2020_16239_MOESM7_ESM.xlsx-05_FigS1d-Gene
Genes (86): DYNLL1, RSPH1, CXCL8, CAV1, JAM3, PMP22, ST3GAL6, MAL2, TRAF5, ZG16B, TPPP3, ALDH2, JCHAIN, AGR3, SOX9, AQP1, ALDH3A1, UNG, TUBA1A, LYZ, S100P, ANXA8L1, S100A2, CCDC17, SAA1, KCNN4, LRP11, TNFRSF21, TIMP3, HTRA1, PRR4, PIP, ODAM, SERPINB3, CYP4B1, ADH1C, ADPRS, PLGLB1, CXCL1, C5AR1, KRT5, TSPAN1, NNMT, NDRG2, PRR15, C7, TOGARAM2, STATH, COL6A3, SPARCL1, CYSTM1, MYB, APOD, RDH10, SYNM, VIM, MYLK, PLAC8, PTGIS, DAPK1, RIPK4, GSTP1, CEACAM5, CLCA2, HSPA1B, SLC27A2, NQO1, SERPINA3, THBS2, AGR2, CIB1, DPYSL2, PRSS23, DNAI2, AKR1C2, DMBT1, CSTB, ACTA2, NOSTRIN, AZGP1, TSPAN3, DHRS9, TAGLN, ALDH1A1, A2M, GSTA1

Column: 41467_2020_16239_MOESM7_ESM.xlsx-06_Fig2abd-Gene
Genes (113): IER3, ADH1C, AREG, MSMB, HSPA1A, SDC4, RND3, ITPKC, IFITM3, HSPA2, S100P, NIBAN1, TNFAIP3, KRT14, EMP1, TRIB1, RARRES1, MVD, C19orf33, CYP1B1, DDX21, SQLE, TIMP3, TUBB6, KRT6A, MSMO1, FSCN1, ENO1, CCN1, MMP10, CXCL8, UPP1, ACTB, SPRR2A, SAA2, DEFB1, HES4, SCGB1A1, LGALS7, CCN2, SPARCL1, POSTN, HMGCR, HLA-DRA, S100A14, AKR1B10, EBP, SAA1, SCPEP1, GAPDH, S100A8, CHST9, NDUFS5, RBM3, LTB4R, SFN, TMSB10, LGALS7B, HMGCS1, SERPINB1, IGFBP3, FOSL1, TUBA1C, CCL20, LCN2, FDFT1, STK17A, ACAT2, ADM, SERPINB5, ANXA1, GADD45A, SYT8, FGFBP1, HBEGF, FOS, KRT17, MT2A, KLF4, LDHA, LDLR, ADAMTS1, BPIFA1, GSTP1, CDKN1C, DSG3, CA12, HLA-DRB1, S100A16, CXCL2, LSP1, IL18, CD74, TM4SF1, ALOX15, IL1RN, CXCL3, S100A10, TMEM213, IDI1, TGM1, NTS, EDN1, LAMC2, NFKBIZ, CLDN10, TNFSF10, INSIG1, IFI27, LMO4, C3, MUC1, CXCL1

Column: 41467_2020_16239_MOESM7_ESM.xlsx-07_Fig2abcd-gene
Genes (814): MUC5AC, INO80C, PIGX, ALDH1A3, SLC3A2, PSMD1, CD24, ZYX, RHEB, FTH1, PERP, BZW2, SQSTM1, SHC1, NABP2, RANBP1, ACTN1, UBE2N, ALDH3A1, GNA15, PLS3, PSAP, HLA-C, TXNRD1, ZNHIT1, IFRD2, UPP1, IGFBP5, DHCR24, VPS37B, CITED4, NPDC1, SSR3, APOBEC3A, ALDH1A1, PSMB4, RAB10, TUSC3, SLC38A5, HSP90AB1, FADS2, SQOR, ITGB1, SAT1, HSPA8, CAV1, ABL2, UBE2M, ITGB8, PNPLA8, NUPR1, TNFAIP3, PALLD, TMSB10, ATP6V0A4, VCP, DKK1, HLA-F, CES1, CH25H, AREG, MAP3K8, DENND2C, EIF2S2, GTF2A2, TSPO, GAPDH, CKB, TM4SF1, NOL7, PRELID1, ARHGEF5, HSPD1, DSC3, PSCA, RSL24D1, MBOAT2, IARS1, TGM1, IL20RB, TUBB, EHF, MCM3, EMP1, IRF1, RNF213, TBCA, MIDN, TACC2, FDFT1, LXN, EPHA2, TRA2B, ATF3, SPTBN1, CALM2, RGCC, TIMM8B, SLC39A1, LIF, TRIB1, DNER, STOM, YRDC, LSM2, CKAP4, GBP6, CXCL2, RBMX, EIF3M, CCPG1, RTN4, HAS3, SACK1A, PHLDA1, ATP2A2, CLDN10, CLDN4, PRMT1, TXN, TNFRSF12A, SLIRP, DCXR, ATOX1, TRIM29, EIF4A3, NDUFV2, SPINK5, GCSH, POLR2I, SRSF3, MUCL1, CADM1, SVIL, CKMT1A, PRXL2A, CD9, MYO1B, ISG15, MTHFD2, ZNRD2, H3-3B, HSPA5, CDV3, SPRR2D, ANXA3, GRAMD2B, NNMT, CDC42EP1, IGFBP6, ANXA1, CEACAM5, APOL1, GJB2, SLC2A1, SLC25A1, TCP1, SLC7A5, NAMPT, NICOL1, JUN, CAST, SLC6A6, ASPH, COL17A1, ATP1A1, RB1CC1, ID1, ACSS2, PSMD7, ME1, CLIP4, PTP4A2, GUK1, LAMC2, SAMD9, PHB2, EFNB2, HAX1, CIB1, MACC1, KRT19, TPM1, ST14, TOMM40, PSMC4, RBM3, MAFK, CXCL8, CFL1, SLC6A14, MT1X, NCOA7, STUB1, PSMD6, ARHGDIA, NECTIN1, TTC3, BPIFB1, SLC16A3, FADS1, ATP6V0B, FLNA, ACAT2, LRP8, INTS6, RPF2, CCT6A, CLCA2, PPTC7, HLA-DQA2, YBX3, MED24, SERPINB13, PFN1, DHCR7, PSMC1, SSBP1, TENT5B, KRT16, WEE1, S100A2, MALL, MIMS2, IER3, PCSK1N, NRCAM, KCMF1, CCNI, KCNN4, PGK1, FKBP4, CBX6, KPNB1, MYL12A, MAP2K3, NME2, SNRPE, S100A10, ALDH3B1, B2M, MSMB, AURKAIP1, OSMR, CLU, POLD2, MICOS13, PSMB3, EIF5B, ECM1, TMEM97, EIF1AX, PSMC6, DSG3, AKAP12, B3GNT5, GSTP1, PTGS2, GNAI2, BCL2L1, SLC20A1, ADAM15, PGM2L1, ACTN4, IER2, PSMA1, TMEM141, CABYR, ATP5F1D, TFPI2, EBP, CTSL, IFI44L, C19orf33, PROSER2, CDC42EP5, EIF4EBP1, HLA-DRB5, CXCL1, FMO2, SBDS, EDN1, CYP3A5, LYAR, MAP1B, IMPDH2, LRRC4, MAP2K2, MPHOSPH6, GADD45A, EIF5A, TMBIM1, GJB3, ANKLE2, FRMD4B, SFN, DAPP1, ITGB4, S100A9, YWHAZ, MFF, ITGB1BP1, CBR1, PRSS23, NEBL, TAGLN2, RAP2B, AGTRAP, HSPH1, CDKN1A, S100A16, EBNA1BP2, STRAP, AFF4, PDXK, TPI1, GDI2, PEDS1, STATH, SERP1, TRAPPC2L, YWHAG, SERPINB11, NDUFS5, CCDC124, CCN2, PKM, HNRNPAB, SNRPD1, PIM1, NOP16, EIF4B, TM7SF2, CCDC80, PAICS, IFFO2, EIF6, SDC4, TACSTD2, MIF, LRRC26, HBEGF, COX7A1, STK17A, CBR3, VMP1, CDC25B, TAGLN, SRP72, MIB2, DMKN, YWHAB, TMCC3, EHD1, BRD2, RPN2, CALU, GBP1, CYCS, MYC, TPM4, LSM4, SPRR2A, SDF2L1, OAS1, SERPINB1, ITGA3, SLC25A3, TFF1, PSMB7, COTL1, ADIRF, NFKBIZ, FARSA, TMEM256, SLC38A1, SOX9, PRDX1, KRT24, ELOVL1, KLF4, FTL, LTB4R, SPRR3, MT2A, CD109, AHNAK2, RAC1, ETS2, EZR, TIMP1, UCHL1, HES1, ETHE1, PPA1, PSMB2, TINAGL1, SQLE, SCEL, CSE1L, DSTN, VDAC2, SPRR1B, AKR1C3, SLC39A10, FOS, SOWAHC, HES4, KRT23, CST3, PNP, ABHD2, VDAC1, IRF2BP2, DSG2, TENT5A, COX17, PRDX4, RND3, MTPN, S100A8, NPM1, B3GNT7, MMAB, MCFD2, USP14, MX1, PLCG2, MSN, UBE2T, KATNBL1, BASP1, AHCY, CPEB4, CYP1B1, KRT6A, SREK1IP1, HMGCS1, IFI6, CMSS1, ACSL4, LSP1, TLE4, NUDT8, AMD1, FDPS, GOLGB1, TUBB6, EREG, DYDC2, KRT4, CXCL3, MT1G, CCNL1, DDX24, HIF1A, DHRS9, CDCP1, KRT13, LRRC59, ADH7, ZC3H12A, MAP7D1, SERTAD2, MUC13, TMPRSS11D, PSMA3, ZBTB7A, SDC1, FABP5, FXYD5, GDF15, TMSB4X, BIRC3, ATAD3A, ELOC, SEC61G, HINT2, CEP15, ODC1, ATF4, CAMK2N1, MORF4L2, EGR1, MUC1, PSMB1, NAA20, OAZ1, TPM3, PLAU, PTGES3, BUD31, IDS, STMP1, ZNF593, YOD1, PGAM1, AZGP1, TIPARP, GALNT5, EIF4A1, SDCBP2, CAV2, IL18, C6orf132, NQO1, PLAUR, AP2S1, TNS4, CYB5R1, G0S2, CYB561, RHBDD2, SLC43A3, INSIG1, TNFAIP2, CHCHD2, IL36G, H1-0, CSDE1, FAM133B, TIMP3, POMP, PTHLH, SYT8, MGST1, IL6, ST8SIA4, TXNDC17, AKR1C1, IFITM3, CSRP2, LYPLA1, AP2B1, GPX2, MYOF, LPIN1, HSD17B2, SERPINB5, CD68, MAP3K13, FOSL1, IFI27, RABGGTA, PIP, SERPINB2, MSMO1, SLC25A5, CAP1, BAG1, NDRG1, HRAS, PMAIP1, MAL2, MYL6, NFE2L2, ATL3, NOLC1, BPIFA2, CCT2, AKR1B10, SLC7A11, DUSP6, DUSP5, NELFE, THBD, LDLR, TRIP10, H1-2, ADM, ITPKC, PRDM1, HMGCR, THBS1, GSN, DDX21, TUBA1C, RAD23A, NR1D1, CLDN7, PGP, FBL, KLF6, CCN1, SERPINE1, ACTR3, PPIA, SLC6A8, PSMC3, DIAPH2, ATP5MC1, S100A14, SOCS3, RAB32, RAP1B, IRS2, DNAJB9, PFDN2, MANF, IFITM1, LMNA, CDYL, STARD4, CYP4F11, KISS1, TPRKB, GHITM, SRM, DNTTIP2, KLF7, BTG2, IL1RN, DSP, TFF3, ADAMTS1, BTG3, TALDO1, STEAP4, CALML3, PDLIM5, TSPYL1, PADI1, GSTA1, SPCS3, ERRFI1, DRAP1, DHX15, NUDT4, LRRC8A, S100P, TOMM5, CLTB, FOXC1, CLEC2B, ANXA2, MPRIP, FGFBP1, SNU13, SPATS2L, RABGGTB, ACTG1, SC5D, PKP2, DUSP23, CCL20, BBC3, TSPAN4, ATIC, TREM2, IFITM2, ERG28, FASN, P4HB, ATF7IP2, LITAF, AKR1C2, FAT1, PSMG1, GGCT, CD44, ARL5B, TMEM154, PSME2, DEFB1, ADRB2, PITHD1, WBP2, KRT6B, FSCN1, TICAM1, PELI1, MCM7, NHP2, NEDD9, MYADM, F3, CIPC, GCLM, FYB1, BLVRB, HNRNPA1, PSMC2, IDI1, SLC25A25, TUBA1B, GALNT3, IGFBP7, LDHA, ANKRD28, VIM, PSMA7, LIPH, KLHL21, POLR2H, DDX39A, REXO4, KRT14, TMF1, SERPINB3, TARS1, CCL2, RAB11FIP1, SBNO2, APRT, KRT5, MVD, PTGER4, SLC20A2, PSENEN, KYNU, ADRM1, PDCD5, PRELID3B, MCL1, SPARCL1, FAR1, CRIP1, SLF2, NFE2L1, KLF5, FST, CSF3, SCD, STK17B, SGMS2, H1-10, MUC21, UQCRQ, ARHGEF35, KRT7, ACLY, IGFBP3, TMED3, LYPD2, MFSD6, CCND1, UFD1, LMO7, LYPD3, NDUFAF2, PFKP, SNRPD2, DIAPH1, IPO5, ALG3, AGR2, GALE, IL1R2, FSTL3, ZFP36, SLC1A5, FUS, TAF1D, MIPOL1, TSPAN1, SOD2, KLF2, CLDN1, MUC2, PRKAR1A, CDC37, ARPC5L, B3GNT6, CDH13, LY6D, GPRC5A, AKR1B1, RP1, RBIS, LSS, TIAM1, CLCA4, SH3BGRL3, DCUN1D5, COPZ2, COXFA4L2, MACF1, TMEM45B, VAPA, CA12, CISD3, NPM3, PPP1CB, SCGB1A1, TKT, PHLDA2, SPHK1, PSMD8, CFLAR, BCL10, PSMB5, CENPX, TRIM16, TSR1, ASS1, PI3, TCN1, NSA2, ATP13A3, LGALS7, ENO1, PSMD14, DCAF13, GPI, ACTB, BPIFB2, SNRPB, NAA15, KRT17, PA2G4, BRI3, RAN, JUND, IRAK1

Column: 41467_2020_16239_MOESM7_ESM.xlsx-08_Fig2abcd-gene
Genes (212): RASD1, PIP, C3, HSPA1B, CYB5A, RAMP1, HLA-DRB1, PRSS23, COL14A1, SERPINE2, BCAP29, NRARP, ATP2C2, PIGR, ID2, CFTR, CCL26, NIBAN1, PLEKHA5, COL4A5, GLRX, CYBA, GSTM3, CYP4B1, CDKN1C, ABCA1, HLA-DPA1, WIPI1, AQP3, CCDC81, SLC9A3, HSPA6, FOS, DEGS2, STARD10, CHST9, GPC3, HEY1, RETREG1, KLK11, SLC26A2, CD74, CFAP95, LMO4, CES1, FMO3, SLC4A4, HLA-DMB, CSTA, CTSC, VEGFA, TNC, TMEM190, LY6D, INSR, TOX3, HLA-DRB5, CP, ABCA13, HSPH1, EPAS1, BCAM, BPIFA1, ARRDC3, COXFA4L3, HLA-DMA, CD55, RASSF6, STMN1, CLDN10, MUC16, KLK10, CAPN13, VMO1, MT1E, CYP24A1, CTSV, NTS, PROM1, LGALS1, CTSB, SCNN1G, FBXO32, TMEM213, SERPINB4, GDF15, NUCB2, CTSH, SLC15A2, OSBPL6, HIPK2, PKIB, CCDC80, FCGBP, GK, FAM3D, MDK, TNFSF10, ANOS1, CHI3L2, HSPA1A, KCNJ16, GLYATL2, DUSP1, CXCL17, EPCAM, CTTNBP2, FGFR2, UGT2A1, PTN, GADD45G, IGFBP2, SLPI, LTBP2, HLA-DQA1, LOXL4, TPM2, DMBT1, CMYA5, SCPEP1, SAA4, S100A8, CAPS, MIA, MMP7, ISYNA1, COL4A6, HCAR2, CLCA2, TSPAN8, TPPP3, LEMD1, ARL4D, WFDC6, CXCL6, AKR1C1, SOX4, SOX2, SEMA5A, DLL1, SLC20A1, LFNG, MUC20, SAA1, GPR155, KRT15, BPIFB1, HLA-DRA, GSTA2, POSTN, ALOX15, TEX26, CD81, ADH1C, SLC27A2, HMGB3, SCGB1A1, RNASE1, S100A9, MPV17L, SLC5A8, DDIT4, SLC26A4, LCN2, OAT, SREBF1, SELENBP1, CYP26A1, CENPF, GCC2, CRYM, FABP6, HLA-DPB1, SAA2, GPNMB, SPARCL1, IGFBP5, CST1, HSPA2, IER5L, SERPINF1, AGR2, ARL4C, CFB, HP, SLC43A2, HSPD1, SERPINB7, LGALS7B, SLC12A2, RARRES1, IGFBP7, RHOB, ST3GAL6, NGFR, NOS2, LKAAEAR1, MMP10, NPPC, CALML3, TNIP3, MMP1, SDK1, APOD, SCNN1B, ELN, DAPL1, SCGB3A1, MUC5B, PLEKHS1, MB, ALPL

Column: 41467_2020_16239_MOESM7_ESM.xlsx-12_FigS3a-Gene
Genes (167): MAOB, APOC1, HTATIP2, VPS13D, CBR1, FKBP11, S100A10, DPYSL3, ABCB6, AZGP1, FOLH1, PLA2G10, GPX2, UGT1A4, KCNJ2, LYPLA1, TXNRD1, TTC3, AP2B1, MUC5AC, DEFB1, TXNDC5, DHRS3, CTNNAL1, SMURF2, SCGB1A1, UGT1A1, PER1, SLC35A1, CYP4F11, IMPA2, PDGFC, DHX35, CDC14B, PPP1R16B, IDS, ATP2A3, CEACAM6, GALNT6, SERPINB13, S100A14, KRAS, UGT1A10, ALDH1A3, SLC6A16, TFF3, CSTA, CHST4, FA2H, UPK1B, CA12, SMPDL3A, AKR1C2, SPDEF, UGT1A5, GORASP2, ME1, SOX9, GALNT12, SEC14L3, SCD, MT1F, PHTF2, CABYR, GCLC, PDE4DIP, MT1G, TMEM45A, CEACAM5, HMGN4, SLC35A3, MT1X, TLE1, CCND2, NADK, MAFG, AACS, CYP1A1, TFEB, MMP10, MUC5B, ABHD2, PIR, NKX3-1, KDELR3, BCL2L13, AMMECR1, STEAP3, FABP6, FTL, ARMCX3, MYLK, TXN, TNS3, FTH1, GALNT7, NQO1, NFKBIA, PLA1A, SLIT2, G6PD, UGT1A7, PSD3, AKR1C1, SULF1, ADH7, UGT1A6, UGT1A3, AKR1B1, C6, LAPTM4B, GNE, CX3CL1, UGT1A8, MANSC1, GCLM, SRPX2, TNFSF13, CLDN10, AKR1B10, CCDC33, TBC1D16, SLC7A11, TNS1, TKT, PTK6, CYP1B1, GMDS, RNASE4, TCN1, TMCC1, S100P, TALDO1, CEP15, C14orf132, ALDH3A1, GABARAPL1, GULP1, GADD45B, ITM2A, UGT1A9, TPBG, FUT6, ABCC1, AGR2, COL9A2, CKB, CORO2B, MSMB, FAM107A, TRIM16, ATP6V0A4, PGD, KCTD12, TM4SF1, HLF, TSC22D3, GPC1, TMPRSS4, AKR1C3, PRDX1, FXYD1, GALE, FOLR1, FUT3, HGD, ADCY2
